Paper: PMC12629827
Gene lists read by software from the paper's tables and supplementary files (Rummagene). Names were converted to human gene symbols, whatever the organism studied; row order is not kept.

Column: mmc3.xlsx-E0771_Key_Targets-targets
Genes (11): ARAF, CLK1, CLK2, FLT3, IRAK1, JAK3, MAPK9, NTRK3, RAF1, RET, RPS6KA2

Column: mmc3.xlsx-E0771_Key_Targets-Unnamed_2
Genes (12): BRAF, EGFR, FGR, FLT3, IRAK4, MAPK9, NTRK3, PDGFRA, PIM3, RAF1, ROCK2, SIK2

Column: mmc3.xlsx-E0771_Key_Targets-Unnamed_3
Genes (14): ABL1, CLK1, CLK2, CLK4, DDR2, GSK3A, HASPIN, LYN, NTRK2, RET, ROCK1, RPS6KA1, RPS6KA3, SIK2

Column: mmc3.xlsx-E0771_Key_Targets-Unnamed_5
Genes (10): ABL1, BRAF, FGR, FLT3, FYN, ITK, MARK4, MELK, NTRK3, RPS6KA6

Column: mmc3.xlsx-E0771_Key_Targets-Unnamed_6
Genes (8): BTK, FGR, FLT3, IRAK1, ITK, LCK, NTRK3, RPS6KA1

Column: mmc3.xlsx-E0771_Key_Targets-Unnamed_7
Genes (7): FYN, IRAK1, LYN, NTRK1, NTRK3, PDGFRB, PRKCD

Column: mmc3.xlsx-E0771_Key_Targets-Unnamed_8
Genes (6): ABL1, FYN, LYN, NTRK2, PIM1, SIK2

Column: mmc3.xlsx-E0771_Key_Targets-Unnamed_9
Genes (6): CSF1R, DYRK1B, FLT3, MELK, TGFBR2, TNK2

Column: mmc3.xlsx-E0771_Key_Targets-Unnamed_10
Genes (6): ABL1, CLK4, DYRK1B, FLT3, PRKCA, STK11

Column: mmc3.xlsx-E0771_Key_Targets-Unnamed_13
Genes (5): BLK, GSK3A, MELK, NTRK3, RET

Column: mmc3.xlsx-KPC_Key_Targets-Unnamed_2
Genes (12): ARAF, EPHA7, FLT3, MAP2K2, MAPK3, NTRK3, PIM3, PRKCA, ROCK1, ROCK2, RPS6KA1, RPS6KA2

Column: mmc3.xlsx-KPC_Key_Targets-Unnamed_3
Genes (11): BRAF, DDR2, NTRK2, PIM1, PIM3, PRKCA, RET, ROCK1, ROCK2, RPS6KA2, RPS6KA3

Column: mmc3.xlsx-KPC_Key_Targets-Unnamed_4
Genes (12): DDR2, GSK3A, MAPK9, NTRK2, PIM1, PRKCD, PRKX, RET, RPS6KA2, RPS6KA3, RPS6KA6, TNK2

Column: mmc3.xlsx-KPC_Key_Targets-Unnamed_7
Genes (7): FLT3, GRK3, NTRK1, PRKCD, RPS6KA1, RPS6KA3, RPS6KA6

Column: mmc3.xlsx-KPC_Key_Targets-Unnamed_8
Genes (7): AKT3, GSK3B, NTRK1, PRKCD, RPS6KA1, RPS6KA2, RPS6KA6

Column: mmc3.xlsx-KPC_Key_Targets-Unnamed_9
Genes (8): AKT1, NTRK3, PHKG1, PIM1, PRKCG, RPS6KA1, TNK2, TYK2

Column: mmc3.xlsx-KPC_Key_Targets-Unnamed_10
Genes (7): FLT3, NTRK3, PHKG1, RET, RPS6KA3, RPS6KA6, STK11

Column: mmc3.xlsx-KPC_Key_Targets-Unnamed_11
Genes (7): CLK4, FLT3, JAK3, PRKCA, PRKCD, RPS6KA1, RPS6KA3

Column: mmc3.xlsx-KPC_Key_Targets-Unnamed_13
Genes (5): GSK3A, JAK3, PASK, PIM2, TYK2

Column: mmc3.xlsx-KPC_Key_Targets-Unnamed_14
Genes (5): JAK3, PHKG1, RPS6KA1, RPS6KA2, TNK2

Column: mmc4.xlsx-Enrichr-KG-Kinase
Genes (8): DDR1, FLT3, JAK1, KDR, LRRK2, MAP4K4, MUSK, NTRK1

Column: mmc4.xlsx-Cell_Marker_2024-Genes
Genes (17): CAMK2A, CAMK2D, DDR1, DDR2, FLT3, IRAK4, JAK1, JAK2, KDR, LRRK2, MAP4K4, MST1, NTRK1, NUAK1, PIM3, PRKD1, RET

Column: mmc4.xlsx-PANGLAO_DB-Genes
Genes (12): CAMK2A, DDR1, DDR2, FLT3, JAK3, KDR, LRRK2, MUSK, NTRK1, NUAK1, PIM3, RET

Column: mmc7.xlsx-Sheet1-Kinase
Genes (217): ABL1, AKT1, AKT2, AKT3, ALK, ARAF, AXL, BLK, BMPR2, BRAF, BRSK1, BRSK2, BTK, CAMK1D, CAMK1G, CAMK2A, CAMK2B, CAMK2D, CAMK2G, CAMK4, CAMKK1, CAMKK2, CDC42BPG, CHEK1, CHEK2, CLK1, CLK2, CLK3, CLK4, CSF1R, CSK, CSNK2A2, DAPK1, DAPK2, DCLK1, DCLK2, DDR1, DDR2, DMPK, DSTYK, DYRK1B, DYRK2, DYRK3, DYRK4, EGFR, EPHA1, EPHA2, EPHA3, EPHA4, EPHA5, EPHA6, EPHA7, EPHA8, EPHB1, EPHB2, EPHB3, EPHB4, FER, FGFR1, FGFR2, FGFR3, FGFR4, FGR, FLT3, FYN, GRK1, GRK2, GRK3, GRK4, GRK5, GRK6, GRK7, GSK3A, GSK3B, HASPIN, HCK, HIPK1, HIPK2, HIPK3, HIPK4, IGF1R, INSR, IRAK1, IRAK4, ITK, JAK1, JAK2, JAK3, KSR1, KSR2, LATS1, LATS2, LCK, LIMK1, LIMK2, LRRK2, LYN, MAK, MAP2K1, MAP2K2, MAP2K3, MAP2K4, MAP2K5, MAP2K6, MAP2K7, MAP3K1, MAP3K2, MAP3K21, MAP3K3, MAP3K6, MAPK10, MAPK3, MAPK8, MAPK9, MAPKAPK2, MAPKAPK3, MARK1, MARK3, MARK4, MELK, MKNK1, MKNK2, MUSK, MYLK3, MYLK4, MYO3A, MYO3B, NEK1, NEK11, NEK2, NEK3, NEK4, NEK5, NEK6, NEK7, NEK8, NEK9, NIM1K, NLK, NTRK1, NTRK2, NTRK3, PAK1, PAK2, PAK3, PAK4, PAK5, PAK6, PASK, PDGFRA, PDGFRB, PEAK1, PHKG1, PHKG2, PIM1, PIM2, PIM3, PLK1, PLK2, PLK3, PRKACB, PRKCA, PRKCD, PRKCG, PRKX, PTK2B, PTK6, RAF1, RET, RIPK2, RIPK3, ROCK1, ROCK2, RPS6KA1, RPS6KA2, RPS6KA3, RPS6KA6, SBK1, SGK1, SGK2, SIK1, SIK2, SIK3, SNRK, SRMS, SRPK1, SRPK2, STK11, STK16, STK26, STK33, SYK, TAOK1, TBK1, TEC, TESK1, TGFBR2, TLK1, TLK2, TNIK, TNK1, TNK2, TSSK2, TTBK1, TTBK2, TXK, TYK2, ULK1, ULK2, ULK3, VRK1, VRK2, WEE1, WNK1, WNK2, WNK3, ZAP70

Column: mmc8.xlsx-DDR2_KD-symbol
Genes (1993): AARS1, AASS, ABAT, ABCA1, ABCA3, ABCA6, ABCA8, ABCA9, ABCC1, ABCC3, ABCG1, ABCG2, ABHD2, ABHD5, ABTB2, ACAA2, ACACA, ACAP3, ACO1, ACOT7, ACP2, ACSL3, ACSL4, ACSS2, ACTA2, ACTB, ACTC1, ACTG1, ACTG2, ACTN4, ACTR2, ACTR3, ADAM11, ADAM12, ADAM19, ADAM22, ADAMTS12, ADAMTS14, ADAMTS15, ADAMTS3, ADAMTS4, ADAMTS7, ADAMTS8, ADAMTSL2, ADAMTSL5, ADCK2, ADD3, ADGRA2, ADGRD1, ADGRG6, ADGRL3, ADM, ADPGK, ADRB2, AFF1, AFF4, AGBL5, AGFG2, AGRN, AGTRAP, AHCYL2, AHNAK, AHR, AK3, AK4, AKAP9, AKR1B1, AKR1C1, AKR1C2, ALDH1L2, ALDH3A2, ALDH3B1, ALDH6A1, ALDOA, ALDOC, ALG9, ALOXE3, ALPL, AMD1, AMOTL1, AMOTL2, AMPD2, AMPD3, ANGPT1, ANGPTL2, ANGPTL4, ANGPTL6, ANK3, ANKH, ANKHD1, ANKRD1, ANKRD13A, ANKRD17, ANKRD34A, ANKRD35, ANKRD9, ANLN, ANO4, ANPEP, ANTXR1, ANXA1, ANXA2, ANXA3, ANXA4, ANXA5, ANXA8, ANXA8L1, AP1S3, AP2A1, AP5B1, API5, APLP1, APOBEC3F, APOC1, APOE, APOL1, APOL3, APOL6, AR, ARF6, ARHGAP20, ARHGAP23, ARHGAP29, ARHGAP32, ARHGEF18, ARHGEF2, ARHGEF37, ARHGEF40, ARL15, ARL3, ARL4C, ARL6IP1, ARL6IP6, ARPC1A, ARPC5, ARPP19, ARRDC4, ARSI, ARSL, ASAP1, ASAP3, ASF1B, ASH1L, ASIC1, ASPH, ASPNAT, ASS1, ATAD2, ATF3, ATF4, ATM, ATOSB, ATP10D, ATP11C, ATP13A2, ATP1A1, ATP2A2, ATP2B1, ATP2B4, ATP5MC1, ATP5MF, ATP6AP1, ATP6V0D1, ATP6V0E1, ATP6V1A, ATP7A, ATP7B, ATP8B1, ATP8B4, ATPAF1, ATRAID, ATXN10, AURKB, AXIN1, AXL, B3GAT3, B3GNT2, B3GNT9, B4GALNT1, B4GALNT4, B4GALT1, B4GALT5, BAHD1, BAIAP2, BAIAP2L1, BAMBI, BARD1, BCAR3, BCAT1, BCL2L10, BCL3, BCR, BDKRB1, BDKRB2, BDP1, BET1, BEX1, BGN, BICC1, BICD2, BIRC5, BIRC6, BIRC7, BIVM, BLM, BLOC1S1, BLTP1, BLTP3B, BLVRA, BMAL2, BMERB1, BMF, BNC2, BNIP2, BNIP3, BOC, BPNT2, BPTF, BRAF, BRCA1, BRIP1, BRSK1, BRSK2, BRWD3, BST1, BTBD1, BTN2A1, BTN3A1, BTN3A2, BUB3, BZW1, C12orf57, C12orf75, C13orf46, C1QTNF1, C1QTNF6, C1R, C1RL, C1S, C1orf159, C1orf198, C2CD2, C3, C3orf52, C5orf46, C7, C8orf33, C8orf58, CA12, CACNA1C, CACNG7, CACNG8, CALR, CALU, CAMK1G, CAMK2B, CAMK4, CANX, CAPN1, CAPZA1, CAPZA2, CARNS1, CASK, CASP2, CASP6, CAV1, CAV2, CAVIN2, CBFB, CBX1, CCDC124, CCDC136, CCDC14, CCDC158, CCDC186, CCDC43, CCDC50, CCDC57, CCDC7, CCDC80, CCDC85A, CCDC85C, CCL11, CCL2, CCL7, CCN1, CCN2, CCN4, CCNA2, CCNB1, CCND1, CCNE2, CCNF, CCNY, CCNYL1, CCS, CD274, CD302, CD63, CD82, CD9, CDC42BPA, CDC42EP1, CDC42EP3, CDC45, CDC6, CDCA2, CDCA4, CDCA5, CDCA8, CDH4, CDH5, CDK1, CDK14, CDK18, CDKN1C, CDKN2B, CDR2, CDT1, CEBPB, CEBPD, CEBPG, CELF2, CEMIP, CEMIP2, CENPI, CENPK, CENPN, CENPT, CEP112, CEP20, CEP55, CFAP263, CFAP418, CGREF1, CHAC1, CHAF1A, CHD9, CHI3L1, CHMP2B, CHMP5, CHPF, CHST11, CHST7, CIAPIN1, CIP2A, CITED2, CKAP2, CKAP4, CKB, CLCN2, CLCN3, CLCN4, CLDN1, CLDN11, CLDN12, CLEC11A, CLIC2, CLIC4, CLIP2, CLSPN, CLSTN1, CLU, CLUH, CMTM3, CNIH3, CNN1, CNN3, CNTNAP1, COA1, COG5, COL10A1, COL12A1, COL13A1, COL14A1, COL15A1, COL16A1, COL17A1, COL3A1, COL4A1, COL4A4, COL4A5, COL4A6, COL5A1, COL6A1, COL6A3, COL7A1, COLEC12, COMTD1, COPA, COPB2, CORIN, CORO1C, CORO2B, COX6A1, COX8A, COXFA4L2, COXFA4L3, CPA4, CPD, CPM, CPNE7, CPPED1, CPT1C, CPXM2, CRB2, CREB3L2, CREBRF, CREG1, CRELD2, CRIP2, CRISPLD2, CRLS1, CRYAB, CRYBG3, CSE1L, CSF1, CSF3, CSGALNACT1, CSMD2, CTBS, CTDSPL, CTH, CTHRC1, CTNNA1, CTSF, CTSL, CTSS, CUL4B, CXCL1, CXCL12, CXCL2, CXCL3, CXCL5, CXCL6, CXCL8, CXXC5, CYBRD1, CYP1B1, CYRIB, CYTH3, DACT1, DACT3, DAPK3, DBI, DBN1, DBNDD1, DCAF15, DCAF16, DCBLD2, DCK, DCLK1, DCLK2, DCLRE1B, DDAH1, DDIAS, DDIT3, DDIT4, DDOST, DDR1, DDR2, DDX20, DEK, DENND10, DENND2A, DEPDC1, DEPP1, DEPTOR, DES, DGKQ, DHRS3, DHRS4, DIAPH1, DIAPH3, DIRAS1, DIRAS3, DKK1, DLC1, DMXL2, DNAJB11, DNAJB12, DNAJC10, DNASE1L1, DNHD1, DNTTIP2, DOCK9, DOLK, DPP3, DPP4, DPP9, DPY19L3, DPYSL3, DSC3, DSCC1, DSE, DST, DSTN, DTL, DUSP1, DUSP3, DUSP4, DUSP5, DUSP8, DYNC1H1, DYNC2H1, DYNLT3, DYSF, E2F1, E2F4, ECE1, ECM1, ECT2, EDEM3, EDF1, EDNRB, EEA1, EEF1A2, EFEMP1, EGFR, EGLN1, EHD1, EHD3, EHF, EI24, EIF3G, EIF4A2, EIF4EBP1, EIF4EBP2, EIF4H, ELL2, ELMOD2, ELOVL2, ELOVL6, EMC1, EMILIN1, EMILIN2, EML4, EMP1, ENAH, ENC1, ENO2, ENPP2, ENPP4, EP300, EPB41L2, EPHA2, EPHX1, EPRS1, EPS8, EPS8L2, ERAP1, ERAP2, ERCC2, ERLEC1, ERN1, ERO1A, ESCO2, ESPL1, ESR1, EXT1, EYA4, EZH1, EZR, F10, F2RL1, F2RL2, F3, F8, F8A1, FADS1, FADS2, FADS3, FAIM2, FAM107B, FAM110A, FAM110C, FAM111A, FAM111B, FAM114A1, FAM20A, FAM20C, FAM217B, FAM3C, FAM53A, FANCD2, FANCI, FAP, FASN, FAT1, FAT4, FBLIM1, FBLN1, FBLN2, FBN1, FBN2, FBXO32, FBXO34, FCMR, FEN1, FEZ2, FGF1, FGF5, FGF7, FGFR1, FGFRL1, FGL2, FIBIN, FKBP10, FKBP11, FKBP14, FKBP1A, FKBP7, FKBP8, FKTN, FLII, FLNC, FLOT1, FLRT3, FN1, FN3KRP, FNDC10, FNDC3A, FNDC3B, FOSL1, FOSL2, FOXD1, FOXJ2, FOXN3, FRAS1, FRK, FRMD8, FRS2, FSCN1, FST, FTH1, FUCA2, FZD6, G0S2, G3BP1, G6PC3, G6PD, GABARAPL1, GAL3ST4, GALNS, GALNT12, GALNT2, GALNT5, GALNT7, GALR2, GANAB, GAPDH, GARS1, GATA6, GATD3, GBA1, GBE1, GBP2, GCAT, GCH1, GCLM, GCNT1, GDE1, GDF11, GDF15, GFM1, GFOD2, GFPT1, GFPT2, GGCX, GGT5, GGT7, GID8, GINS1, GIPC1, GIT1, GJA1, GK, GLG1, GLI1, GLI3, GLO1, GLRX, GLS, GLT8D1, GLT8D2, GLTP, GMFB, GMNN, GNG11, GNG2, GNL3L, GOLGA2, GOLGA4, GOLGB1, GOPC, GPAM, GPC6, GPR108, GPR4, GPRC5A, GPRC5B, GPX8, GRAMD1A, GRAMD1B, GRAMD2B, GRB2, GREB1L, GRIA1, GRIK2, GRN, GRSF1, GSKIP, GSTCD, GSTP1, GTPBP4, GTSE1, GXYLT2, GYPC, H2AC6, H2AX, H3C10, HACD1, HADH, HADHA, HAS2, HAT1, HAUS2, HAX1, HBEGF, HDGFL3, HDLBP, HEATR3, HEBP1, HECTD4, HELZ, HERC2, HERC4, HERPUD1, HGF, HHIP, HIF1A, HIF3A, HIPK3, HIVEP1, HIVEP2, HJURP, HLA-A, HLA-B, HMCN1, HMGA1, HMMR, HMOX1, HNMT, HOXA10, HOXC10, HOXC11, HOXC8, HPD, HSD11B1, HSD3B7, HSP90AA1, HSP90AB1, HSP90B1, HSPA13, HSPA2, HSPA5, HSPA8, HSPB6, HSPB7, HSPBAP1, HSPG2, HSPH1, HTR1D, HTR7, HTRA1, HUWE1, HYOU1, ICAM1, ICAM5, ID4, IDH1, IER3, IFFO2, IFI27, IFI35, IFI6, IFIT1, IFITM1, IFITM2, IFRD1, IFT27, IGDCC4, IGF2, IGF2BP2, IGF2R, IGFBP2, IGFBP3, IGFBP5, IGSF10, IKBKE, IL11, IL15RA, IL18BP, IL18R1, IL1B, IL1R1, IL21R, IL24, IL27RA, IL31RA, IL32, IL33, IL34, IL4R, IL6, IL6ST, IL7R, ILK, IMPA2, INA, INAFM2, INF2, INHBA, INHBE, INPP5A, INSYN2B, IPO5, IQANK1, IRAG1, IRAK2, IRAK3, IRF1, IRS1, ISG15, ISYNA1, ITGA1, ITGA2, ITGA3, ITGA6, ITGAV, ITGB8, ITIH3, ITPA, ITPK1, ITPR1, ITPR2, ITPR3, ITPRID2, ITSN1, JAM3, JARID2, JCHAIN, JOSD2, JPH2, JPT1, JPT2, JUN, JUP, KANK1, KAT2A, KAT2B, KATNAL1, KATNBL1, KBTBD7, KCNAB1, KCNAB2, KCNG2, KCNH2, KCNJ2, KCNK2, KCNQ5, KCTD20, KDELR3, KDM7A, KIAA0232, KIAA1191, KIF11, KIF18A, KIF23, KIF26B, KIF4A, KIF6, KIRREL1, KIRREL3, KIT, KIZ, KLF11, KLF2, KLF3, KLF5, KLF6, KLHDC3, KLHDC4, KLHL21, KLHL4, KMT2A, KMT2C, KMT2D, KMT2E, KNSTRN, KPNA2, KPNA4, KPNA5, KRT18, KRT19, KRT34, KRT7, KRTAP1-5, KRTAP2-3, KSR1, LACC1, LACTB, LAMA2, LAMA5, LATS2, LAYN, LBH, LBX2, LDHA, LDLR, LEPR, LETM1, LGALS1, LGMN, LHFPL6, LIG1, LIMCH1, LIMS2, LIN9, LIPA, LIPG, LLGL2, LMAN1, LMAN2, LMAN2L, LMCD1, LMF1, LMF2, LMNA, LMNB1, LMNB2, LMO7, LOC102724560, LOX, LOXL2, LOXL3, LOXL4, LPP, LPXN, LRATD2, LRBA, LRFN3, LRFN4, LRIG1, LRP1, LRP4, LRP6, LRP8, LRRC1, LRRC17, LRRC2, LRRC32, LRRC40, LRRC45, LRRC49, LRRC51, LRRC8A, LRRK2, LRRN3, LSM11, LSM7, LSS, LTAP1, LTBP1, LTBP4, LURAP1L, LYRM1, LZTS3, MACF1, MAD1L1, MAD2L1, MAF, MAF1, MAFF, MAGED1, MAGED2, MALL, MAML2, MAN1A1, MAN2A1, MAP1A, MAP2, MAP2K3, MAP3K5, MAP3K7CL, MAP3K8, MAPK11, MAPK1IP1L, MAPK8IP2, MAPK9, MAPRE1, MARCHF2, MARCHF4, MARCHF5, MARCKSL1, MARS1, MARVELD1, MASP1, MAST1, MBNL3, MBOAT7, MBP, MCAM, MCM3, MCM4, MCM5, MCM6, MCM7, MCMBP, MDK, MDN1, ME1, MEA1, MEAK7, MED1, MED12, MED24, MEGF6, MEIS1, MELTF, MET, METTL13, METTL25B, MEX3B, MFAP4, MFAP5, MFGE8, MFSD11, MFSD2A, MGAM, MGAT4B, MGAT5, MGP, MIA3, MICA, MICALL1, MICB, MICU2, MID2, MIGA1, MILR1, MKNK2, MLEC, MMD, MME, MMGT1, MMP1, MMP11, MMP15, MMP16, MMP24, MN1, MNMIP1, MOB3C, MOGS, MOK, MORF4L1, MOXD1, MPG, MPI, MPRIP, MPZ, MRC2, MREG, MRPL23, MRPL24, MRPL44, MRPS23, MRTO4, MSC, MSRB1, MT-ATP6, MT-CO1, MT-CO2, MT-CYB, MT-ND1, MT-ND4, MT-ND4L, MT-ND5, MT-ND6, MT2A, MTAP, MTHFD2, MX1, MXRA5, MYADM, MYBL1, MYBL2, MYCBP2, MYDGF, MYH9, MYL12A, MYL6B, MYLK, MYO10, MYO5A, MYO9A, MYOCD, MYRF, N4BP2, NAA16, NAA40, NAALADL1, NAB1, NAB2, NABP1, NACC2, NADK, NAMPT, NAPRT, NAV1, NBAS, NBL1, NBPF1, NBPF26, NCAPD2, NCAPD3, NCAPG, NCAPH, NCEH1, NCOR1, NCS1, NDC1, NDC80, NDN, NDRG1, NDRG4, NDUFAF2, NEBL, NECTIN1, NECTIN2, NEDD8, NEGR1, NEIL3, NEK7, NEMP1, NEO1, NF2, NFASC, NFAT5, NFATC2IP, NFATC4, NFE2L1, NFIB, NFIC, NFIL3, NFKB2, NFKBIA, NFKBIB, NFKBIE, NFKBIZ, NFRKB, NFYB, NGFR, NHERF1, NHS, NHSL3, NID1, NID2, NIM1K, NINJ1, NIPAL3, NKTR, NLGN2, NLK, NLRP3, NMB, NME1, NNMT, NOAZFP, NOL11, NOM1, NOMO2, NOMO3, NOTCH2, NPAS2, NPPB, NPTX1, NPTXR, NPY1R, NQO1, NR1D2, NR2C1, NR2C2, NR2C2AP, NR2F1, NR4A3, NRCAM, NRG1, NRK, NRP1, NRP2, NRTN, NSD1, NT5DC2, NTM, NUAK1, NUCB2, NUDT1, NUDT16, NUP153, NUP50, NUPR1, OBI1, ODC1, OGDH, OIP5, OLFML2A, OLFML2B, OLFML3, OPA3, OPCML, ORAI2, ORC6, OSBPL10, OSBPL8, OSMR, OST4, OTULINL, OXTR, P2RX5, P2RX6, P3H1, P3H3, P3H4, P4HA1, P4HA2, P4HB, PACS2, PALLD, PALS1, PAM, PAMR1, PAPPA, PAQR4, PARM1, PARP14, PARP15, PARP8, PAWR, PBK, PBX1, PBX3, PCDH18, PCDHA6, PCDHGA10, PCDHGA11, PCDHGA12, PCDHGA7, PCDHGC3, PCK2, PCMTD2, PCOLCE, PDAP1, PDCD1LG2, PDCL, PDE1A, PDE1C, PDE4B, PDE4D, PDE7A, PDE7B, PDE8A, PDGFB, PDGFD, PDGFRA, PDGFRB, PDGFRL, PDIA3, PDIA4, PDIA5, PDIA6, PDLIM2, PDP1, PDPN, PDZRN3, PEG10, PERP, PET117, PFKFB2, PFKFB3, PFKFB4, PGAP1, PGAP6, PGK1, PGM2L1, PHC1, PHC2, PHF1, PHF3, PHGDH, PHLDB2, PI4K2B, PIANP, PICK1, PID1, PIEZO2, PIGS, PIK3C2A, PIK3R3, PIK3R4, PIR, PITPNM3, PITX1, PKD1, PKIA, PKMYT1, PKN3, PKNOX2, PKP2, PLA2G15, PLA2G3, PLAC9, PLAT, PLCD3, PLD1, PLD6, PLEKHA1, PLEKHA4, PLEKHA7, PLEKHB2, PLK1, PLK2, PLK4, PLOD1, PLOD2, PLP2, PLPP3, PLPP5, PLS3, PLTP, PLXNC1, PLXND1, PM20D2, PMEPA1, PMFBP1, PMP22, PNKD, PNMA8B, PNP, PNRC1, PODXL, POFUT2, POLA2, POLD1, POLD3, POLE, POLE3, POLR2A, POLR2E, POLR3G, POSTN, POU2F2, PPFIBP1, PPIB, PPM1D, PPM1F, PPM1H, PPME1, PPP1CC, PPP1R13L, PPP2CB, PPP2R1A, PPP2R1B, PPP2R5B, PPP3CC, PPP4R1, PPT1, PRCP, PRDM1, PRDX4, PRDX5, PREP, PRICKLE2, PRKAG2, PRKCA, PRMT7, PROCR, PROS1, PRPS1, PRPS2, PRR11, PRR16, PRR9, PRRT2, PRRX1, PRSS12, PRSS23, PRUNE2, PSAP, PSAT1, PSD3, PSENEN, PSG5, PSKH1, PSMB10, PSMB9, PSME1, PSME2, PSME3, PSPH, PSTPIP2, PTGES3, PTGFRN, PTGIR, PTGIS, PTGR1, PTGS1, PTGS2, PTK7, PTPN13, PTPN18, PTPN21, PTPRE, PTPRF, PTPRH, PTPRJ, PTPRS, PTX3, PXDN, PXN, PYCR1, QPCT, QSOX1, QSOX2, RAB13, RAB14, RAB24, RAB27B, RAB29, RAB30, RABAC1, RAC1, RACGAP1, RAD18, RAD51AP1, RAET1G, RALGAPA1, RANGAP1, RAP1A, RAPGEF6, RAPH1, RARG, RARRES2, RASA2, RASD1, RASSF3, RASSF4, RBM38, RBM47, RBMS2, RCAN2, RCAN3, RCC2, RCN1, RCN3, RCOR2, RDH10, REEP2, REL, RELB, REV3L, RFC2, RFC3, RFC5, RFLNB, RFWD3, RGP1, RGS11, RGS4, RGS5, RHBDL2, RHOA, RHOB, RHOG, RHOU, RIN2, RIPOR3, RIT1, RND1, RNF112, RNF128, RNF14, RNF141, RNF144A, RNF145, RNF152, RNF181, RNF19A, RNF212B, RNF213, RNF24, RNF4, RNF44, ROBO1, ROR1, RPL10, RPL22L1, RPL8, RPN1, RPRD2, RPS27L, RPS28, RPS6, RPS6KA2, RPS6KA4, RRAS2, RRBP1, RRM1, RRM2, RTL10, RTL5, RTL8B, RTN4RL2, RUNX1T1, RUSF1, RYBP, S100A10, S100A13, S1PR3, SACK1H, SANBR, SCARB1, SCD, SCG2, SCN1B, SCPEP1, SDC2, SDC4, SDF4, SEC13, SEC14L1, SEC24D, SECISBP2L, SEL1L, SEL1L3, SELENBP1, SELENOM, SELENOS, SELENOW, SEMA3A, SEMA3C, SEMA4B, SEMA7A, SEPTIN6, SERF2, SERPINB2, SERPINF1, SERPING1, SERPINH1, SERTAD1, SERTAD2, SESN1, SESN3, SESTD1, SETD1B, SETD5, SETDB2, SEZ6L2, SFXN3, SFXN5, SGCB, SGCD, SGCE, SGK1, SGMS2, SGO2, SH2D5, SH3BGRL, SH3PXD2B, SH3RF1, SH3RF2, SH3TC1, SHC1, SHC2, SHISAL1, SHMT2, SIDT2, SIGMAR1, SIL1, SIMC1, SINHCAF, SIPA1L1, SIX4, SKA1, SKA3, SKP2, SLBP, SLC11A2, SLC12A2, SLC15A3, SLC16A2, SLC16A3, SLC16A7, SLC19A2, SLC1A4, SLC1A5, SLC20A1, SLC20A2, SLC22A17, SLC22A23, SLC24A3, SLC25A24, SLC25A4, SLC29A1, SLC2A1, SLC2A10, SLC2A13, SLC34A3, SLC35B2, SLC36A1, SLC37A2, SLC38A4, SLC38A5, SLC39A11, SLC39A14, SLC39A6, SLC39A7, SLC39A8, SLC39A9, SLC43A1, SLC44A1, SLC4A3, SLC50A1, SLC6A9, SLC71A2, SLC7A1, SLC7A2, SLC7A5, SLF1, SLFN11, SLFN5, SLIT2, SMC5, SMCR8, SMG1, SMOX, SMPDL3A, SMS, SMTN, SMURF2, SNAP47, SNCA, SNF8, SNRPD3, SNX25, SNX6, SOCS3, SOD2, SOD3, SORT1, SOS2, SOWAHD, SOX9, SP110, SPACA6, SPARC, SPATA2L, SPC24, SPC25, SPCS1, SPCS2, SPCS3, SPEN, SPRR2F, SPRY1, SPRY2, SPSB1, SPTA1, SPTBN1, SPTBN2, SPTLC1, SRA1, SREBF1, SRPX, SRPX2, SRRM2, SRRM3, SS18L2, SSR1, SSR2, SSTR1, SSX2IP, ST3GAL1, ST3GAL5, STAR, STARD13, STARD3NL, STARD7, STC1, STC2, STEAP2, STIMATE, STING1, STK38, STK39, STMN2, STMN3, STOM, STPG1, STRADB, STRIP2, STT3A, STX12, STX1A, STX3, SULF2, SULT1B1, SUMF1, SUMF2, SURF4, SUSD2, SUSD6, SV2A, SVEP1, SVIL, SYN2, SYNGR2, SYNPO2, SYNPO2L, SYTL5, TACC3, TADA2B, TAF10, TAF13, TAGLN, TAOK1, TAP1, TAPBP, TBC1D2, TBC1D2B, TBC1D4, TBC1D5, TBC1D8B, TBCEL, TBL2, TCF19, TCF21, TCOF1, TDG, TECR, TECTA, TELO2, TENM4, TENT4A, TENT5A, TEP1, TES, TEX30, TFAM, TFDP1, TFPI2, TFRC, TGFB1, TGFB2, TGFBR1, TGFBR3, TGIF1, TGIF2, TGM2, THBS2, THSD1, THY1, TIE1, TIMP3, TIMP4, TINAGL1, TIPARP, TIPE3, TKT, TLCD1, TLL1, TLR3, TM7SF2, TMED9, TMEM119, TMEM131, TMEM132A, TMEM147, TMEM151A, TMEM200A, TMEM201, TMEM214, TMEM231, TMEM37, TMEM39A, TMEM45A, TMEM64, TMEM65, TMEM86B, TMEM97, TMSB10, TNC, TNFAIP1, TNFAIP2, TNFAIP3, TNFAIP6, TNFRSF10A, TNFRSF10D, TNFRSF11B, TNFRSF19, TNFRSF1B, TNFSF15, TNFSF4, TNIP1, TNRC6B, TNS1, TNS2, TNS3, TNXB, TOB1, TOM1L2, TOMM20, TOMM34, TOP2A, TOPBP1, TP53BP1, TP53I11, TPBG, TPBGL, TPCN1, TPI1, TPST1, TPX2, TRAF4, TRAK2, TRAPPC6B, TRDMT1, TRIB1, TRIB2, TRIB3, TRIM16, TRIM37, TRIP13, TRIQK, TRNP1, TRPA1, TRPS1, TRRAP, TSEN54, TSHZ3, TSKU, TSPAN17, TSPAN3, TSPAN9, TTC17, TTC39B, TUBA1A, TUBA1C, TUBB4B, TUFT1, TULP4, TUSC2, TWSG1, TXNDC11, TXNDC15, TXNDC5, TXNIP, UAP1, UBE2C, UBE2E2, UBE2G2, UBE2L6, UBE2N, UBFD1, UBN2, UBR4, UBR7, UBXN7, UCN2, UGCG, UGGT1, UHRF1, ULK1, UNC13A, UNC5B, UNC93B1, UQCRB, UQCRC2, UROD, USE1, USO1, USP1, USP13, USP32, USP34, USP36, UST, UTRN, UXS1, VAMP1, VAMP3, VASN, VAT1L, VCAM1, VCAN, VCL, VDR, VEGFA, VEPH1, VGF, VIM, VIT, VKORC1, VPS13B, VPS18, VPS53, VPS54, VRK1, VSIR, VTA1, VWA5A, VWCE, WARS1, WASF3, WDFY3, WDHD1, WDR37, WDR4, WDR47, WDR76, WEE1, WHAMM, WIPF3, WIPI1, WIPI2, WLS, WNK1, WNT2B, WNT4, WNT5A, WNT5B, WSB2, WTAP, XBP1, XPC, XPNPEP2, XPOT, XPR1, XRCC2, YIF1A, YIPF6, YTHDF1, YWHAH, YWHAZ, ZBED6, ZBTB18, ZBTB20, ZBTB34, ZBTB47, ZC3H12A, ZC3H12C, ZC3H7B, ZDBF2, ZFAND5, ZFC3H1, ZFHX4, ZMIZ1, ZNF121, ZNF185, ZNF200, ZNF219, ZNF273, ZNF292, ZNF320, ZNF367, ZNF430, ZNF486, ZNF521, ZNF574, ZNF585B, ZNF600, ZNF605, ZNF609, ZNF672, ZNF677, ZNF703, ZNF730, ZNF736, ZNF74, ZNF761, ZNF850, ZSCAN31
